Paper: PMC11889046
Gene lists read by software from the paper's tables and supplementary files (Rummagene). Names were converted to human gene symbols, whatever the organism studied; row order is not kept.

Column: 12016_2025_Article_9027.nxml-Table_1-Gene
Genes (6): ANGPT1 F12 HS3ST6 KNG1 MYOF PLG
